Source: Rummagene, which extracts columns of genes from supplementary tables. Genes are given as human symbols even where the study used another organism, and not in the table's order.

Genes (768): IP6K1, HGSNAT, DNAJC18, HEMK1, STK31, PDE4D, CHCHD1, GPR146, FURIN, RAB12, PELI1, HGFAC, RBM14, TMCO6, SLCO3A1, HYCC1, PAAF1, RNASEH2C, SIPA1, KRTAP5-11, XRRA1, GRB14, BTN1A1, H3C6, RIN1, VIP, JMY, MED20, ECD, PRSS16, SEC14L4, CARD11, FAM53C, ZFPM2, COG8, CDC7, DMGDH, CDH1, GRK4, STX18, ITGBL1, SF3B3, ANKRD13D, MAFK, IKBKB, CFAP70, ZNF589, SVOPL, SGCZ, PHACTR1, BTN2A2, TPBGL, GPNMB, NAA38, NISCH, YWHAH, RPS20, IGHMBP2, UNC45A, DOK7, SFMBT1, RPL29, TTC28, SUN1, CDHR1, C11orf96, REEP3, TMEM17, GFOD1, FZD6, NUDT6, ARHGAP1, HOOK3, GUCA1A, RAB1A, ZNRF3, CHDH, NF2, TMEM63B, CHRDL2, NFATC3, PPP4R1, TOP6BL, ALKBH3, PCDHA1, STAT4, BANF1, MXD4, DMRT2, PHOX2A, MED10, RNF170, ABHD14B, SF3B2, SCGN, EHBP1, ADO, CFL1, OSBPL3, VAC14, TPCN2, DDX19B, DOCK8, PSMG3, KIF2A, RFT1, KLC4, TMEFF2, EIF4EBP3, DNAH1, PSMC3, THAP11, IFIH1, EHBP1L1, MFSD6, SFI1, DUSP18, LARGE2, PLAG1, GBP4, GAPT, DPEP3, AMT, MRPL11, GPR27, TGS1, AP3M2, TSPAN18, NFKBIE, KLHDC8B, MET, CDK2AP2, SLC75A1, NT5DC2, VLDLR, USP4, NUDT13, XPO1, ERCC8, SPI1, RNF123, GSDME, IQCF1, POFUT4, TTC8, FAM221A, DUSP19, SDR16C5, PLEKHB1, EIF4E3, SNCG, CXXC5, KDM3B, PCDHA7, RPS3, PENK, MADD, COMTD1, HTT, TENT2, DEPDC1B, BTN2A1, DTNBP1, TMA7, PTK7, SLC26A6, RAB1B, MST1, ARFGAP2, AFTPH, RALBP1, ARIH2, CISH, LIF, RCCD1, RPL7L1, RMND1, CHST12, TOX, FRS3, SPCS1, MYCT1, CFTR, SLC35C1, PRMT7, INPP1, RHOD, CUL9, NME5, P4HA3, HSD17B12, H4C3, SEMA3G, DDX19A, CHST1, TC2N, MALSU1, RHOA, CARMIL1, HIBCH, NIPSNAP1, FAM193A, TDP1, MST1R, LRRC8C, ZMYND10, POC1A, SLCO2B1, UTP4, BSN, DUSP7, RBM4, SCYL1, NUP160, GBP5, UBXN2B, F2, BRD8, SMIM43, PCDHA10, PEX6, MYBPC3, TP53I11, BTN3A3, VDAC2, FRMD8, GAS2L1, DGLUCY, ALDH3B1, FOLR3, SEC14L6, RNF182, CCDC117, IFT56, QRICH1, DPF2, ADRA2C, NQO1, KCNK10, DLG5, BAALC, HOMER1, PIK3IP1, WNT2, GPR68, TRAIP, PROB1, CACNA1D, WDR41, TTYH3, SFRP1, MAPK8IP1, JMJD1C, RPS6KB2, SPCS2, OTX1, RSPH9, PTPRCAP, DCSTAMP, H1-2, MDFI, MRGPRF, EDN1, RBM4B, RPAP2, DCAF13, REEP2, GRM2, SEC14L2, TRA2A, FHOD3, TMEM128, ZBTB2, LRP1B, PDF, PC, RNF4, GAL, GLUD1, TUSC3, DHFR, PPM1M, TRIM24, RNF215, DPYS, CNPY3, AP3M1, TMED6, PRICKLE4, MSR1, POLD4, FAM149B1, SPOCK1, POLR1C, EXOSC6, MSANTD1, GLYCTK, SYNE1, TESMIN, EFEMP2, SYVN1, LRP4, GTPBP2, LAMB2, BTN3A2, RGS17, PPME1, PLEKHG1, ADCY2, OVOL1, JARID2, C1QTNF4, GOLGA7, CCDC126, ZC3H14, SHISA5, SNTB2, SLC29A2, PACSIN3, DRC5, AARS1, BHMT, ACP2, FBXW12, STEAP1B, C3orf62, ZC3HAV1, PISD, HARS1, BAP1, IQCF3, IQCE, TKT, GNAI2, MCU, LRRC8B, CAV2, LYSMD3, SPATS1, NSUN2, NDUFV2, SLC39A13, H3C4, FOLH1, RBM6, IPO11, MTCL1, LRRC8D, ACTR8, RAD54L2, MANF, CD82, STIMATE, SHQ1, BBS1, HFE, HYDIN, RAD9A, PTPRJ, MTRF1L, UBAC2, CLYBL, DOCK3, C11orf86, CAPN11, FRZB, IHO1, GNL3, EIF3B, IL34, GPX1, WDR6, PARP12, ST7, ANKRD12, RRM2B, PEX39, H3C1, THBS4, UGP2, CAPZA2, TNIP3, CMYA5, MAPKAPK3, LYAR, TMEM134, TENT4A, TMEM151A, VPS4A, ZNF184, SPINK8, PDPR, ZBTB49, TBC1D7, GFRA3, ZNF322, AGBL2, DUS2, PTPRM, MUS81, CAV1, SLC35E4, USP49, BHLHE22, NAB1, SLC39A10, SRD5A1, RASSF1, MORC2, TBC1D10C, NRG2, AGAP5, BBS7, ATP6V1C1, CHMP1B, BTN3A1, AKAP12, WDR55, MTHFD1L, FAM180B, PDE2A, MAP3K11, DDB2, KHDRBS3, DCPH1, CD83, GGH, BTBD8, ZFAND2A, NME6, TCIRG1, CTHRC1, PCCA, SCAMP1, TMEM68, UQCRC1, UQCC5, UBE2QL1, CACNA2D2, KANK1, VAPA, C6orf62, CRTC3, SV2B, PSMC1, POLD3, H2AC4, CTSF, FIBP, COG4, GBP3, UBA7, EXOSC9, CLPB, GHITM, NUDT1, SELENOK, FGF14, H4C8, OPN4, EFCAB11, HARS2, NRDE2, BLTP1, INPPL1, KCNH7, TFEB, DNAAF5, ATG13, PCNX3, MAD1L1, KYAT3, MRPL14, MRPL21, IP6K2, LRP12, SEMA3F, GXYLT2, RTKN2, FAM110B, HYAL3, NALCN, CELF4, NPAS4, INKA1, LRFN4, LRPAP1, MTCH2, FOXN3, CKAP5, NRBF2, TMEM184A, CYP7B1, CMTR2, NOB1, SMTN, CST6, RHBDD3, PCDHA9, AARS2, SLC25A32, SERINC5, ZFYVE28, APCDD1, CCNA2, ANXA5, OSBP2, GLT8D1, LGALSL, FOLR2, AP3B1, ATG16L2, PDE8B, DNPH1, SPTBN2, DPP3, FOXD4, ATP6V0A4, ZFP90, PCDHA4, IL17RB, CCDC88C, HYAL1, CNIH2, ACTR2, ZNF318, SPATA24, SART1, ESR1, RASL10A, C11orf24, PSD2, TRPC3, DALRD3, MAN2A2, GCA, NUDT8, KREMEN1, ZNG1A, DRG1, HAS3, ASCC2, TCN2, LRRTM2, PROK2, AP1B1, EPHX4, NKAIN3, GMPPB, NAPG, PRDM11, BRMS1, UCP2, MTSS2, C6orf132, EXT2, GGACT, RANBP9, NSMAF, FIGN, PHF7, ITIH4, TMTC4, MTMR3, TAF8, TMEM161B, CASTOR1, DGKZ, DLC1, ZDHHC24, CLEC18A, IFRD2, UCP3, INTS1, LDB3, CTSW, MTRR, PGM2L1, CHLSN, NDUFV1, TOMM7, FMC1-LUC7L2, MPPE1, PKN2, ZFAT, GNA12, SLC20A2, SLC22A7, C11orf68, UNC93B1, RIPOR2, SIL1, SRA1, H1-3, TRIM38, SLC23A1, PTN, MRPS10, CHRNA6, TLR9, PAIP2, SMPD3, KLHL7, TREX1, ACCS, CCDC157, RGS12, KDM2A, RAPSN, DEPDC5, SYT13, AP5B1, PACS1, BBS12, WWP2, KLHDC3, ZNF23, MRPL48, SIRT5, NABP1, DNAJB13, KCNMA1, ABHD14A, RELT, ZNF391, PRKCD, CALM1, SNX32, RNF185, MRPS18A, MTFP1, ARSB, CORO1B, C3orf18, CDH3, NCKIPSD, BHMT2, GSTP1, HSCB, KMT5B, THOC5, SERPINH1, UBR5, CCDC71, SPATA7, VCL, TWSG1, TREM2, PCDHA8, CCT4, PPP4R2, H4C6, DNAH7, BICRAL, PES1, GNMT, CABP7, RELA, H2AC8, ACCSL, TMEM26, NDUFAF2, PLA2G15, ZMAT2, BRAT1, CLEC18C, BMPR1A, TNIP2, IGIP, PURA, RAB3C, MYOZ1, TPGS2, ARRB1, H2AC11, NUP35, CCS, CCSER2, CHRNB3, CYSTM1, MCUR1, ZNF503, PLAT, PBRM1, PTPN21, KCNE3, AFG2A, LRIT2, TBXAS1, NDUFS3, SH3BP2, QRFPR, WDPCP, EML5, GUCA1B, EIF1AD, MRM2, KLHL3, CALB2, ODF1, KCNK7, CDK1, PDE1A, ANK1, NR1H3, TWF2, KIAA1549, H4C2, NIP7, ACY3, LYN, RGR, SSH3, FOXP4, CTTNBP2, ZIC5, UBR2, FAM151B, MARVELD3, SPRED2, CTNNA1, AMZ1, ADK, PRC1, H4C5, ATRIP, CLEC2L, C2CD3, RAB6A, CABCOCO1, FASTKD3, KAT6B, NUP42, ELOVL7, PHLPP2, TEX264, ARID5B, NEK4, P4HTM, FAM174B, ANKRD7, YTHDF3, LRMDA, ZFYVE16, GET4, TERF2, TTC7B, LFNG, POLA2, NFAT5, CUL7, HFM1, SMIM19, PRPH2, SELENOM, NICN1, CEP68, CCDC170, ZNF19, RNF169, STARD10, RGMA, TBC1D10A, NDUFS8, ARAP1, RHOBTB1, PCBP4, CSTPP1
Column: 41467_2022_34418_MOESM15_ESM.xlsx-TableS13b_-_NCFFOCUS-Unnamed_1
Caption: and FOCUS fine-mapping TWAS results: Supplementary Data 11, Supplementary Data 12, & Supplementary Data **13**  Supplementary Data 13

Genes (2126): RBM6, PIF1, CCDC40, CCNB1IP1, HEMK2, RPL36AL, SLC9A3, SULT2B1, SPRTN, PCDHB8, DHRS4L2, UNC119, TMIGD2, MRM2, ZNF100, ELP6, OIP5, TMC8, COLGALT2, KLRG1, ETV3L, ZNF470, PCDHB7, TNFSF13, MTMR10, FAHD1, SEC22C, TIPIN, ADAMTS19, IL10RB, RNF175, SLC25A51, BLOC1S2, ERICH2, TATDN2, IRX6, VPREB3, PLCD4, RPS9, VASN, AK8, PHTF2, NOXA1, HLA-B, CKB, DBF4B, RAMP2, TDRD6, ENOSF1, TOMM7, CHPT1, SUOX, C20orf203, RPH3AL, ADCY8, A1BG, ZNF507, CD6, FXYD2, ATAD3B, OPN1SW, MRPL10, ENO3, SNRNP27, NPHP3, TTC12, EXOC3, REN, PTK2, RAI14, CDK10, FFAR1, MTRF1L, TYSND1, ARMC10, SZT2, CGGBP1, PPT1, VWA5B2, SAMD15, MDFI, LDHAL6A, TEX14, GARIN1B, EIF2AK1, PRR4, ITIH4, NOS2, MTG1, IGHMBP2, SH2D7, WDR53, CCDC82, STMN4, IFT70A, SMTNL1, ZNF468, CNDP2, CARD19, GPR108, KIAA0319L, TSGA10, LRRC61, BHMT2, SULT1C4, ZSCAN18, INPP1, SLC36A1, SERHL2, MARK1, WNT10B, DEFA4, COX7A2, REPIN1, HAS3, ZNF213, DHCR24, TSPAN8, ZNF577, FGGY, CHTF18, SERPINC1, MRPL34, ACSF3, USO1, ASPDH, POLR2M, TRAPPC2B, PIGN, PPP1R18, ARNT, RGPD8, PLEC, SUZ12, OR3A2, DUS3L, CPNE1, JMJD8, PHACTR4, NBPF26, DQX1, ERMAP, NPPA, TCFL5, PDCD7, ANKRD42, MMD, CNMD, TACC3, ACO1, PFKL, AQP11, TNFSF12, CPVL, ANK1, CD40, ALDH16A1, PEBP4, YAP1, TP73, SURF1, TMA7, L3MBTL3, BLMH, HSPA13, HLA-DQB1, ZNF530, GTF2IRD2, DEMA1, AKAP19, MLYCD, RNASEH2B, ATP6V1C1, EVI5L, RMI2, QRSL1, NUTM2B, SSU72, HKDC1, USP54, RAD9A, DNAH7, MAVS, TES, ZDHHC6, TEX261, EBPL, PRSS33, RESP18, GJA9, CRYZ, TRMT11, MADD, EFCAB11, LENG9, SH3BP5, PARP9, SEC23B, TP53RK, LRRC1, P4HTM, CNGA1, ASB8, RFT1, GBP3, GGT7, ANKRD65, TYW1, ATIC, HHIPL2, TXNL4B, ZCWPW1, MTUS2, RCCD1, PCBD1, CBLN3, CSDC2, SLC25A27, BTBD1, MFSD12, CERS5, SULT1C2, ROGDI, ACOT1, WDR97, MLST8, PLGRKT, PSMC5, LAMC2, LEFTY1, C22orf39, OTUD7A, MRPL23, XPO1, ZNF467, CNNM4, RPL22L1, KPNA1, GTF2H4, CEP89, PARD6B, STX4, SLC22A3, PPP2CA, ZNF718, PABPC1, GNMT, JARID2, BAK1, FAM131C, OSGIN2, MMRN1, SPRED2, ALDH4A1, EMILIN1, UPK3A, RMND1, SERF1B, PPIC, AP2S1, BET1L, KIF21B, USP36, TLR9, NOS1, FTSJ3, RPS27L, QTGAL, GNAZ, FOLH1, ZKSCAN8, SRL, AK9, FAM47E, PPOX, CAT, RHCE, RIF1, GTF2I, FKRP, SLC5A4, NKX6-1, ITPA, DCT, CENPV, LCA5L, TMEM176A, CBR1, PIGZ, TBC1D7, HHATL, ARHGAP1, PTPN13, CRTAP, WFIKKN1, NUTM2D, PCBP3, FAAP20, MCUR1, DARS2, SLC35E2B, CYP26C1, HLA-DQA2, CLHC1, CLDN4, ANKMY1, PRDX1, ACOT8, VPS53, FCGR3B, THOC3, TSEN15, CFAP276, PIGF, MS4A8, CTNNAL1, ZNF506, ZNF264, PCMTD2, ARMC1, XKR9, PXMP2, PIWIL2, LRP4, ZNF195, SLC30A9, TSPAN11, TMEM8B, IPO8, MRPS9, FLT3, SALL3, FCGBP, ASPA, BZW2, GORASP2, MRNIP, AKR1C2, SHPK, PLXDC1, SCNM1, APOBEC2, SOAT1, FOXD4, MCFD2, HDHD3, OSGEP, DNAH6, ATG10, LPIN1, PADI4, PEBP1, ZNF419, HMSD, OR13A1, FOXN2, EXOSC6, RANBP1, RMDN1, FUS, NPC1, GOLGA7B, ZNF415, EBF4, RPS28, DIS3L, MPV17L2, STARD6, OGFR, RASD2, ARL17A, IKZF4, TNFRSF10C, ZNF404, ZBTB14, DHX30, COG6, KHDC1L, DPYSL5, ATG9A, GOLGA6L4, ZNF549, PIGB, IFIT5, RNF8, ACY3, TNFRSF14, PDS5A, DNAJC25, SYCE1, ALLC, KIF3B, NME2, CERS1, GSDMD, C19orf47, MCM8, C11orf24, C11orf58, AKTIP, NLRC3, PCGF3, DDX55, CHFR, TUFM, ORMDL1, ZFP1, ZNF93, ENDOG, CD5, IL12A, NDUFAF3, ENTPD4, GPNMB, ADAM15, TREX1, LSM7, ANKS1A, ZNF143, GPT, C9orf72, ZNF786, CD86, PIBF1, TMEM229A, HEATR6, TRIM65, FAIM, TXN2, STARD10, CPEB2, ZNF454, AMIGO1, ALDH6A1, CRYL1, RPL12, SEC14L4, AMPD3, WASHC1, TYW1B, STEAP1B, SNUPN, BNIP1, AP1G1, C14orf180, KCNA1, NDUFAF6, SP5, CLDN9, ARHGAP15, ETFDH, GSTZ1, SLC25A39, CCDC15, LRIT2, AGFG1, VILL, DLD, VAMP4, TAS2R14, ARHGAP22, CYTH2, HIBCH, NCOR2, TECTB, TDRD9, CDCA3, OTUD3, MISP3, WDR11, TIMP4, GDF11, LSMEM2, MPI, LHX2, LONP1, ARHGEF16, DDR2, CWF19L1, MTAP, XPO7, FAHD2B, FAM3D, CCDC122, FLT3LG, C1orf50, LBR, GCDH, HADHB, HSD17B1, EXOG, SRPK1, BOLA2, VPS9D1, BRMS1, IRAK1BP1, FAM209B, MRS2, ZNF584, LEPROT, PAK4, SPTBN5, GAA, KPNA6, ABL2, GGCX, MCM9, KLRC4, ARHGEF26, SLC13A3, FCGRT, CD164L2, MST1, PAQR4, MUC6, CA12, C12orf60, ZNF717, SEC11A, TIMM23B, PWP2, TPGS1, HIGD1A, MYO15B, ZNF460, TAF1C, BBLN, RAPGEF3, GAL, CDK4, DBNDD1, HLA-C, TRIM4, MRI1, TMEM168, ACTMAP, TIMM10, SPG7, PPIL2, TIMM13, DCTN3, ZNF138, HAX1, MED20, CCNI2, CELSR3, KCNG4, GSTM2, BICDL2, IL18BP, SLC27A6, ZNF33B, ATP6V1E2, RCBTB1, ANKRD30BL, RAF1, ATP23, NOL10, POLE2, CACFD1, PIGX, ATP6V1B1, CRIPT, RARG, ASNSD1, TAX1BP3, TMED6, C1orf159, ZNF443, PRKD2, AIRIM, LAMTOR4, ZNF517, PLCH1, NQO2, C4A, ZNF500, MCOLN2, PITRM1, OR2L13, RBM18, TULP1, ANXA3, MAP3K21, ZNF850, HAGH, ZNF727, MALRD1, YEATS4, FKBP11, FBXO7, ANKRD9, GALNT7, STX6, GFRA1, CUZD1, TTC23, BKGD, CCL4L2, WARS2, ZNG1A, DDX43, ANKRD36B, PPIL6, PCDH18, NT5DC3, UBE2G2, HELZ, CAPN9, BHLHA15, SCRIB, ANAPC1, SURF4, SYVN1, MPPED1, PAX8, FES, DOLK, UBE2I, MAN1C1, USP39, FAM167A, SACK1E, SIRT6, FAM149A, C15orf40, TSNARE1, ZNF181, SLC34A2, CCDC154, PABPC1L, PALD1, CLDN15, FASTKD1, NARS2, SH2B2, EFR3A, TRIM66, BMP2K, KCNMA1, MIB1, BIN1, AGL, TC2N, CEP131, ZNF365, NME7, ZBED5, TRMT61B, TSC2, SKIC2, CDK20, YBEY, SVBP, YIF1B, NUP50, PYROXD1, SKA2, SETDB2, NUDT18, NCF1, GSAP, ITGB3BP, ZNF23, LY6G5B, SSTR2, FBLL1, OPN4, IFI27L1, ZBTB34, MPHOSPH6, ESRRA, GSTM4, CRTAM, MFAP2, SYNRG, LETMD1, AARS2, SNX15, CDHR3, AEN, SETD9, SPIRE2, YIPF7, PLD2, ZCCHC8, SNRPF, FN3KRP, LAMA2, PIEZO1, EIF5A, GLB1L3, STAG3, PYROXD2, HSD17B13, RBM39, ZBED11, HBS1L, ZBTB18, MAP1LC3B, SLC7A9, LARS2, KLHL14, SP110, SPG21, REEP2, PGPEP1L, RHPN2, CFAP74, DRAM2, CHURC1, TXNDC16, DHDDS, DRD4, MYLIP, RECQL5, PNRC1, MCOLN3, EXOSC3, PWWP2B, TMEM179B, SPTBN4, PCDHB11, CENPX, MRPL35, PSPH, PNLDC1, EME2, PGM2, DTD1, PPIE, SNAP47, COL5A3, PLCG2, MT1E, SERF1A, MYRFL, RNF7, NDUFS1, CHLSN, WASF2, STAP2, CABLES1, NSA2, EFHB, RWDD2B, PRODH, POLE4, TPBGL, MARCKSL1, TVP23B, TBC1D3D, ZNF174, WDR12, FARP2, SAYSD1, PRKD3, SFTPD, CHRAC1, TRAPPC4, CMTR2, ANKRD23, ABCC5, TAL1, GFER, MYOZ2, ZSCAN9, TWSG1, INTS1, ZNF273, ZNF713, PRDM15, ANKRD27, CDC7, THNSL2, DGCR2, EXD3, EMP2, FLCN, NT5C3B, HLA-G, SLC25A45, ALDH8A1, MTUS1, MT1G, PRKG1, GGH, RPS23, PROB1, C1QL4, PASK, AP2A2, RPA2, SLC12A8, MZF1, ZNF160, RHD, PLAC9, MFN1, CR1, ZNF98, ARHGEF7, TEAD2, ARHGAP19, TMC4, GSTO2, PLAUR, RLBP1, SLC1A7, WDR91, OCEL1, TMEM50B, ZNF302, ZNF589, YTHDF2, GLTP, SUCLG2, DDX25, GALNT6, PEAK1, C1QTNF6, KLRC2, AMH, ABCA6, PROCA1, MEIS1, NPIPA1, TOR3A, RNF212, HTR3A, LCOR, C10orf67, AMOTL1, NELFCD, SLC1A6, RP9, NPFF, SNAI3, INPP5E, HBG1, RCVRN, SLC25A3, CAPN10, ZG16B, EIF4E3, MICA, CORO6, SIRPB2, TCEA3, ZNF503, ZSCAN26, SMIM8, LNPK, METTL2B, BAG6, TIMM23, SLC25A34, TUBA1C, MICB, LRRC37B, SNX32, GATC, NUDT12, MIPEP, CFAP46, NBPF10, LACC1, RBL2, GEN1, ANO7, GALNT2, ZP3, HMGCL, LIG1, CCDC62, GOLGA6L9, LYRM2, PMS2, AKR1C1, CSAD, DRC12, MYO19, ACAP2, NELL1, HAUS1, MBD3, PRRC2B, POLR2C, FNIP2, MIMS2, GNLY, ENPP5, PLA2G4C, LY6E, ETNK1, SELENON, BEND6, ACOT4, ZGLP1, C1GALT1, ZNF488, TXNRD3, SUCLA2, HLA-DRB1, POLI, CYP24A1, SETD4, ALOX15, HGS, ARFIP1, CLXN, AP5Z1, MED15, MGAM, POLA2, ICMT, SHOC2, GOLGA6L10, ECD, SCRN3, IL11RA, SPSB2, DYNLT2, GPD1L, SNF8, MAPK14, OSBPL11, FBXO36, LRRC37A, HLCS, NAGA, PNPLA7, PPP2R3C, TRMO, HLA-A, ANLN, CCZ1, CKAP2, SLC44A3, TPSB2, GPR180, OGFOD3, UPB1, ZNF559, NDE1, B3GNT2, ARF4, APIP, SRCAP, MRPL39, UTS2R, CD151, ACTR10, NTN5, KYAT1, CCDC174, ST3GAL4, CCDC167, RPUSD3, AGAP4, RFLNB, ECE2, PJA2, FAM153A, VPS8, CYSRT1, PRR15, GRB2, CLOCK, VPS37D, TMTC4, ZNF175, FAH, KCNS3, RBP4, LAYN, CDK19, SH2D6, ASIC3, GAR1, SCRG1, DNTTIP2, GIGYF1, FAM89A, WDR5B, NTPCR, PCM1, NIPA1, SMIM19, OCIAD1, NIT2, RIOK1, ASAH2B, MTG2, ALG8, TMEM216, ZNF257, IFI27L2, COA7, MSRB3, NPIPB2, TFPT, LY6G5C, ABHD12, TMEM51, ERCC5, GRAP2, RNF180, MKKS, NOMO3, LAP3, SLC67A1, SUPT3H, PIN1, NUDT2, NUP54, TRAF1, SIGLEC12, NAT14, TYW5, ZBED3, TTI1, MAIP1, ATG14, ZNF626, TTLL12, MUC20, SCRN2, UQCC2, TAPBPL, ZNF124, RAB27B, IQGAP1, ODF2L, BTNL8, AIRE, MYO18A, GSTT2B, B4GALT7, VMA12, C1QBP, WDR25, TPM2, ZNF585A, ZNF432, FTCDNL1, EID2, LCNL1, BBS9, KRT81, DPY19L2, CDK5RAP3, PRPH2, ATF6B, ANXA5, SPMIP6, MRPL19, NUDT14, MGARP, CCDC8, ZFR2, RAD51C, PLIN2, SLC25A26, TRIP11, GRAMD1B, FRS3, ATXN7L3, MMS22L, NPHP4, GLIPR1L2, LSM12, WIPF1, RRP15, TMCO6, ZNF726, SLC35F5, CFAP263, MYL3, VARS2, MYO15A, WDSUB1, SUGCT, TGOLN2, POLR1A, TMEM220, BPHL, ZNF561, TMEM17, CANX, RRP7A, PRPSAP2, GTF2H2, DNM1, DES, NDUFAF4, FLYWCH1, AP1M1, VWDE, VAPB, XRCC2, ZNF223, UFSP1, GINM1, KLHL7, SDR39U1, CYP2D6, SLF1, ZNF554, TRAP1, NUPR2, PSMD13, CCDC77, STK31, ZC3H12D, COL16A1, DNLZ, TOGARAM2, DDX51, GOSR1, NEIL2, CLEC18A, LDAH, SNAP23, PDCD5, POLDIP2, APOBEC3G, NPY2R, LCN9, CNKSR1, COMMD2, TOPORS, FAM131A, BORCS7, ZNF880, PLEKHM1, ZNF117, DHRS11, STRC, SERPINF2, FPR1, PGBDF, IFT38, ARL17B, QRFP, RNF208, ENPP6, CCDC171, ADHFE1, TPMT, KLK10, SH3BGRL2, SIGIRR, SPTLC3, PM20D1, MAMSTR, DUOX1, NAXE, C1orf174, XPO4, GPIHBP1, ZNF91, ECI2, FAM229B, TAF4B, EFNB2, SEMA3E, DDHD1, F2RL1, PPP5C, NUP107, ALKBH1, NPRL3, SELENOV, KCNT1, CAMLG, PPFIA1, TMEM132A, TAMM41, MEIOB, SLC22A1, NMRAL1, ZNF568, KLRC1, ZNF107, MRPS18A, COL5A1, SPC24, SIRPB1, MRE11, DBI, ZNF266, KIF6, ZNF202, RIIAD1, BIK, ISCU, HTR1B, NPM3, CTNS, TRAPPC6A, ATP6V0E2, SMC2, CORO7, SMDT1, TRIM72, RPL9, CLRN3, CENPH, HPS1, TMEM235, ANXA9, GLCE, CBLC, SLC2A12, CHRNA5, CYB561, SEMA4D, C8orf58, TRPT1, PRPF4, ORC4, SFXN4, L3HYPDH, COPA, TAS2R4, CLINT1, HPR, MC1R, ISYNA1, SACK1H, PAH, SCN11A, NBPF1, PBLD, ERLIN1, UBXN2B, DDX59, ZDHHC11, NADSYN1, TUBGCP2, PINLYP, PDZK1IP1, MCF2L, RNPS1, PEPD, IFT122, HLA-DOB, PNP, TBX6, HAUS4, IGDCC3, MED28, RASA4, TBC1D9B, DDHD2, HLA-DRB5, KRR1, BNIP3L, CLEC1A, SLC25A16, TRIOBP, MCAT, KNOP1, CHST14, ORC1, SLC25A41, ARHGEF5, POPDC2, RAC1, UTP4, TBC1D26, PILRA, TEN1, NUDT6, LTBR, SYT15, MGST2, POMGNT2, ESPNL, MUL1, TTC32, ZNF37A, ANKRD36, SULT1A2, NWD1, RABL2A, DTX3, EPS8L2, LACTB, IVD, NMRK1, GOLGA7, PIP4K2C, TTC27, KIAA1614, COL28A1, NDUFV3, TIGD6, EIF3A, CCZ1B, ZNF358, THEM4, POLR1B, ENKUR, ZNF208, TTC19, VWA5A, WWOX, NUSAP1, ZNF189, LRRCC1, GIPC2, MANSC1, ELP3, DMTN, SHH, SOHLH2, RPL28, CASP7, THBS2, RPS24, MZT2A, LYSMD4, APC2, SLC4A11, NUP88, KHDC3L, ALDH3B1, PDE8A, ACTR8, S100A13, CDC26, ZNF697, PRSS36, DNPEP, DSTYK, SLC22A31, SLPI, GUF1, CARD14, NPIPB9, TNS2, SAR1A, SLC35E3, DDX4, DOK6, LAPTM4B, PSCA, TDRD5, LCMT2, RPL31, SGCA, TBC1D30, GOLGA8N, PEX10, FGF11, GMCL1, ACAT1, PGGHG, ELAC2, BARD1, ABO, IL18R1, THAP5, SMAD9, SLC51A, NME1, MRTO4, RNF24, HP, NF1, GTF2A1L, NDUFAF1, CYP2C8, FIGNL1, MYADML2, NCAPG2, AGA, FGFBP2, RPAP1, ERAP1, MED17, FAM162B, IGFBP2, KNSTRN, ULK4, COPE, RNF39, RFWD3, ZNF471, CELF6, WASHC2C, WBP2NL, UCHL3, TPSD1, NDUFA9, AMER3, LNP1, ADGRE2, SLC2A8, GLT8D1, LSG1, UBE2U, CCDC106, COL21A1, SPNS3, SRD5A1, LDLRAD2, LOXL2, CIB1, DDO, PAQR8, PITPNM2, RIPK1, WDR6, TMEM80, METTL16, EMC1, CCDC190, PEX6, AGAP9, PSAP, CDHR1, UQCC6, DHODH, HMG20A, STBD1, KRI1, CCDC163, SMN2, HCST, UBE2E3, CFD, C2CD4D, ZNF774, HLTF, TMEM98, ACKR2, SLC16A8, DNAJC3, CHL1, MT1A, BCL2, CES1, KIAA1586, PLA2G12A, PEX13, EFCAB13, CRHR2, CFDP1, LDLRAP1, RIDA, IK, SBSPON, RAB27A, APOL4, FMN1, SIRAL2, WSCD2, TMEM72, SPATA20, B3GALT6, ZNF20, PPARA, CCDC149, NUP85, DNA2, SPATC1L, SNRPC, PCDHA13, RSU1, SRP72, DCHS2, KCNJ3, ZSWIM7, ANXA11, RNF146, SEC61A1, MCM4, STIP1, NUBP1, MRPL1, EVI5, PTGDR2, CCDC188, SNX6, TAF3, SRR, RTCA, RNF4, C20orf202, LCN8, SCN7A, CDS2, GOLGA8M, ASF1B, DHRS12, TBC1D3L, CTNNA3, HSD17B12, NHP2, AQP7, SRGAP2B, VPS37A, ITPRIPL1, NADK2, SCLY, PPIL3, SCYL3, METTL8, EIF3CL, ADAMTS13, SFRP1, KCNN3, AMACR, NKAIN1, AS3MT, GNB3, ADPRM, YBX2, TRIM45, APBB2, RGS11, IQCB1, CLTCL1, MS4A14, AFG2B, GALNS, MXRA7, CRISPLD1, IDH3B, NR1H3, CHRNE, EPN2, TMPRSS5, DRICH1, ACP5, NKAIN4, CD209, CAPN7, ACAD9, NEBL, WFIKKN2, ATAD5, ZNF556, WHR1, ARTN, ZNF391, FZD3, DECR2, PDXDC1, POU5F1, TEX101, AP3S2, ARL16, D2HGDH, ARL6IP5, ZXDC, KANSL1, GUCA1B, OPLAH, LDAF1, EMILIN3, KXD1, ICOSLG, SYCE1L, POLM, MAP6D1, TIA1, GCSH, CCDC78, CDK3, ACP6, NAAA, PUSL1, FAM228B, EPM2AIP1, MAN1B1, ZNF304, SYT14, RPS26, SERINC1, EMX2, CENPP, ACAD10, SNX30, C7orf25, HS3ST2, GPATCH1, RAET1G, ANAPC4, GNG10, GOLGA8H, ANKRD2, DPM2, IGFBP7, POLR2J2, ZNF322, TPRG1L, HNRNPA1L2, PRRT2, THEM6, IBSP, GSTM3, CBS, CCDC66, RDH5, NBN, OR7D2, EEF2, NDFIP2, ALDOC, CBL, ZNF184, SLC71A2, RAB5C, TCF19, ERAP2, LAMA5, RIPPLY2, MAEA, TRPM4, DDX6, BLTP1, NUDT5, YIPF4, VSX1, DACH1, ABCF3, OSCP1, PDZD8, PPA2, NPEPPS, LRPPRC, PRCC, NFRKB, NUTM2A, PDE1A, SYS1, RAD23B, TTC3, MANBA, NEO1, TNNI3K, XRCC1, C1QTNF9, MSH3, SKIC3, COLEC11, ZNF660, HTATIP2, ZNF534, MRPL21, PPA1, PPIP5K1, ZC2HC1C, CREB3L3, CRIPTO, AHCTF1, TUBA8, KRABD5, DSCC1, ARHGEF39, HEATR3, TSTD1, NSUN6, TSFM, LGALS9, PARVA, RSL24D1, CARS2, EFEMP1, BTN2A2, GMPS, ZNF514, KCTD21, ACACA, SYNC, IP6K2, AMBP, WDR18, PRRX1, MED22, ARHGEF25, STEAP2, THSD1, BTN3A2, CDC25B, NOL9, FAM111A, EYA3, SP140L, RDM1, KPNA2, HLA-DQB2, LCN12, METTL18, GREB1, PAAF1, PIAS2, SMYD4, DDX42, CFAP119, UPK3B, RPL13, MASTL, TRIM29, ZNF607, IKBIP, ATAD3C, SMPD2, ROPN1B, ARHGEF19, ZNF676, SIGLEC14, LY75, ECHDC3, CAST, RNF112, DHRS4, PPP4R4, SPINK9, ZDHHC24, PEX5, KCNN4, SLC28A2, ZNF333, LIAT1, MAN2C1, CHRNB1, GSTP1, MFSD6, ZNF83, HBZ, CEP85, DNAI1, GPRIN2, FAM110D, UBXN6, CCDC127, SLFN5, MGMT, ZNF575, SLC40A1, PRB2, FRMD8, PIGC, ZRANB1, GNB1L, ZNF396, MSL1, CCBE1, SYNM, FUT8, RANBP2, ACTR1A, SH3BP2, LRRIQ3, JAKMIP3, ZNF845, EIF2B2, PTRH1, CYBRD1, AANAT, ANO5, CCR6, ZRANB2, NAPRT, LGALS2, ADARB1, APOBEC3D, RNF43, NPIPB3, CISH, ZCCHC17, PIGO, CSGALNACT1, TBP, ZMYND10, EPHX2, NIPSNAP3A, NSUN2, BHMT, TSPEAR, SURF6, SNX19, CIB2, SRD5A3, SNRPE, ANKRD18A, HYKK, KCNS2, ARFGAP3, TRPM1, PI4K2B, LPAR2, PPWD1, HSD17B4, PACRGL, FOXRED1, EARS2, CENPC, ZNF738, FAM221A, RNF123, CSF1, LIN54, CEP192, TAPBP, POLR3H, COX6B2, TRIB3, PPCDC, EIF2A, EPSTI1, ATOSA, SMC6, RNASE4, CNTN4, KIF17, DMBT1, SEC14L6, EEA1, SHMT1, PPP2R1B, ZNF25, RPS14, DHFR, COMMD10, NBPF3, PIDD1, PSORS1C1, MSH4, SULT1A1, L3MBTL2, FAS, LIMD1, TEX9, E2F5, MFSD11, ZNF680, GSTM5, SPPL2A, MEOX2, ANKRD30B, AHI1, IL32, IFITM3, PHLDB3, GTF2H5, XPNPEP3, PROM2, ZKSCAN1, METTL4, ZNF320, SAMD9L, AQP5, FREM2, EBF3, LRRFIP2, SHISA4, SOCS5, LCN15, ACADS, SDHAF4, XRRA1, PVRIG, DPP10, UROS, SPOCK3, GCAT, ASB14, MALSU1, PHC1, ZIK1, SNX14, ATP10B, DNAJC15, MAP1LC3A, PCDHGB2, ASPG, ZNF501, VCAM1, MORN4, STON1, SNAP29, HES6, TRAPPC5, KCTD7, HYAL3, KLHDC1, MCCC1, CRLF3, ZNF528, LRRC46, IFT52, STX19, FXR2, KCNMB3, CDRT4, NHSL1, C19orf53, PILRB, RNF149, CIPC, RSRC1, PLA2G5, ZNF17, GREM1, POLR2I, MINDY3, DDX31, FDXACB1, NRG4, MXD3, GSTM1, MCM3, COMP, PTGR2, CRLF1, GINS1, MTRR, LDHC, RANBP6, G3BP2, MPPE1, RAD52, OXTR, PLAC8, CPSF1, PGD, EAF2, ZNF837, ZDHHC11B, SLC26A5, ZNF529, RBM19, XYLT2, PHB1, CDON, UMPS, SPATA7, TMEM177, UVSSA, EIF2B3, RNF168, CD46, PDHB, E2F7, NINJ1, CRCP, PDE6H, SERINC5, GNPDA2, NAGK, RRM1, DRC8, MAPDA, ZKSCAN3, FLVCR1, CKMT1A, ZBTB32, DISP2, SPEF2, MUC7, OR2W3, ACOT2, FBF1, RAB6C, HSDL2, DDB2, EPHX1, ZSCAN31, TAS2R5, ZNF664, PHYHD1, CTU2, TFEC, STK33, CENPQ, NPIPA5, PSMD12, LYRM9, FRA10AC1, ZMAT3, GTF2H1, ITGA8, ERO1B, BOC, RGR, DHRS1, POMZP3, NECTIN3, ACAP1, C4orf33, NEU3, NCKIPSD, RAP1A, C11orf42, GYS2, RUVBL2, SLC12A4, AKAP3, MYBPC3, HELB, SNX31, KIF25, PRH1, GMPPB, GLRB, SLC4A8, SLC27A5, LRRC37A2, BBX, DFFB, FAM20B, NLRP2, UCK1, ASAH2, TULP3, BCR, CHAF1A, FAM13A, ZGRF1, DHRS7, TIMM44, RNASEH2C, NAA60, WDR3, CCDC169, BLTP3A, ZYG11B, RIOK2, TNNI3, ITGAV, CLUL1, NSG1, SLC25A24, UFSP2, PRMT7, HSD17B6, FMC1, INVS, ASB5, CLDN16, ZNF177, PLEKHH2, CAB39L, CCDC71, IL33R, KLHL12, ARSB, TBL1XR1, LY6K, NUP133, MAEL, PCLAF, SLC35B1, UBA2, MON1B, P2RY13, SRA1, ZNF681, IFT27, SMIM10L1, AAMDC, BCL6, POLR1D, CFTR, SCART1, ZNF480, IGFBPL1, CHST10, CSGALNACT2, ZNRF3, PAOX, VPS11, TTF2, NUTM2E, ZNF282, ACCS, SOX5, DDX11, ERV3-1, CREG1, ZNF232, LIPT1, FAM86B2, ABCC12, PSMF1, TBL2, LRRC39, NCLN, FABP1, NGFR, SAXO2, TBC1D2, ANKRD66, GHITM, APRT, RIN1, CCDC142, WFDC3, NKD2, TUBG2, CD83, CEBPZOS, DEPDC4, SPTBN1, STYX, RWDD3, U2AF1L4, CEACAM19, AGAP6, GPAA1, SNX16, COX11, FAM178B, ZNF771, PSMB5, NDUFA6, RBM44, CMKLR1, CAMK2B, NEURL1
Column: 41467_2022_34418_MOESM14_ESM.xlsx-TableS12b_-_Amygdala-Unnamed_1
Caption: Data 10; SMR, S-PrediXcan and FOCUS fine-mapping TWAS results: Supplementary Data 11, Supplementary Data **12**  Supplementary Data 12

Paper: PMC9652380
